Paper: PMC11197336
Source: Rummagene, which extracts columns of genes from supplementary tables. Genes are given as human symbols even where the study used another organism, and not in the table's order.

Column: 12903_2024_Article_4436.nxml-Table_2-Mutation_codon
Genes (8): AGT QPCT SERPINA1 AGA ATM MPG GLS ITGA2B
